Gene lists read by software from the paper's tables and supplementary files (Rummagene). Names were converted to human gene symbols, whatever the organism studied; row order is not kept.

Genes (6): BCL2L11, GLI2, IL1B, INHBB, MERTK, NPHP1
Column: pone.0128524.s009.docx-0-Gene
Caption: **S8 Table**  Regulatory region analysis surrounding the top 8 functional candidate genes.(DOCX)  Click here for additional data file

Genes (30): ADRA2B, ASTL, BCL2L11, EIF2AK3, EPB41L5, FOXD4L1, GLI2, IL1A, IL1B, IL1R1, IL1RN, IL36A, IL36B, IL36G, IL36RN, IL37, IL38, INHBB, KDM3A, LIMS1, MERTK, NPHP1, PAX8, RALB, REG1A, ST6GAL2, TFCP2L1, TGFBRAP1, TSGA10, TTL
Column: pone.0128524.s007.docx-0-Gene
Caption: **S6 Table**  Candidate genes annotated with appropriate GO terms on chromosome 2 between 79–124 Mb.(DOCX)  Click here for additional data file

Genes (8): BCL2L11, GLI2, IL1B, INHBB, KDM3A, MERTK, NPHP1, PAX8
Column: pone.0128524.s008.docx-0-Gene
Caption: **S7 Table**  Genes and gene boundaries queried in the regulatory region analysis.(DOCX)  Click here for additional data file

Paper: PMC4452275
